Paper: PMC9094745
Gene lists read by software from the paper's tables and supplementary files (Rummagene). Names were converted to human gene symbols, whatever the organism studied; row order is not kept.

Column: elife-74238-supp5.xlsx-S5_WES_6_Patients-Gene_Symbol
Caption: Whole exome sequencing results for 6 patients with ctDNA mutation analysis
Genes (87): DMD, NF2, ANAPC4, ZFP37, GCFC2, ZNF598, TRPM4, KAT6A, RRAS2, ULK1, FAM222A, SELE, AP1G1, APOB, KCNB1, DNAAF2, DRC3, THOC2, AKAP10, DBN1, PCLO, PTX4, PPAN-P2RY11, CANX, MERTK, PCSK6, AKNAD1, FASTKD1, ITGA2B, BAIAP3, THSD7B, HAT1, CCDC17, SETD2, HYDIN, CLCN3, RBM14, ANKK1, STMN2, TTC28, SLC2A2, EED, OR5W2, FAM131C, DNAH1, DERL2, RB1, TRPM6, RNF212B, TP53, DEF8, EML5, GOLGA2, WAC, ZNF195, JMJD6, ZNF853, GTF3C1, MED11, NF1, LATS2, SLC71A1, ANKLE2, MNS1, GFPT1, NHLH2, SDK1, ZIC5, TP53BP2, PDCD11, CFAP126, HNRNPA2B1, PCDHA4, ADSS1, CUX2, OPRL1, NAT14, LY6G6C, STRN4, KCNQ3, ADH7, FER1L5, SLC25A10, OR1E1, TMEM63C, HCN1, HSPA13
